Paper: PMC8183685
Gene lists read by software from the paper's tables and supplementary files (Rummagene). Names were converted to human gene symbols, whatever the organism studied; row order is not kept.

Column: fmed-08-654635.nxml--snvGenes
Caption: the correlation between each SNV locus and expression of ANXA2 and CHAF1B. Tables 3, **4**  The top ten most significant associations between CHAF1B expression and SNVsTP53ESYT2ABCC3ADGRE1ADGRL4ADH4AKAP10ALBARHGEF11ATG2B
Genes (10): ACAN, ADCYAP1R1, ANAPC1, ARFGEF1, ARHGAP26, ATP6V0D2, BRF1, C11orf87, C2CD4C, CDH11

Column: fmed-08-654635.nxml--snvGene
Genes (10): ABCC3, ADGRE1, ADGRL4, ADH4, AKAP10, ALB, ARHGEF11, ATG2B, ESYT2, TP53
